Source: Rummagene, which extracts columns of genes from supplementary tables. Genes are given as human symbols even where the study used another organism, and not in the table's order.

Genes (8): RPS18, RPS28, RPS5, RPS23, RPS29, RPS24, RPS20, RPS13
Column: jo5c01460_si_001.pdf-0-S2

Paper: PMC12381931
